Source: Rummagene, which extracts columns of genes from supplementary tables. Genes are given as human symbols even where the study used another organism, and not in the table's order.

Genes (50): NFKB1, ACTC1, GSTP1, CNN2, ITPKB, RAP1B, BCL2L1, H2AC20, MET, SGK1, CXCR4, CCN2, JUN, CDC42, KPNA2, MCL1, FAS, BCL2, SP1, RHOT1, FGFR1, AKT1, ROCK2, IGF1R, HRAS, PKM, PIK3CA, GLI1, SMARCA4, SIRT1, FOXC1, GLI3, BCL2L2, MMP14, FSCN1, NOTCH1, EGFR, HSP90AA1, FOS, MMP9, ZHX2, RHOQ, SPATA13, ARHGAP32, TNRC6A, ABL2, WNT1, S1PR1, CASP9, RHOA
Column: 8813800.f1.docx-0-Name
Caption: Table S1: 50 hub genes selected using CytoHubba ranked by MCC method  Click here for additional data file

Paper: PMC7542503
